Paper: PMC12807477
Gene lists read by software from the paper's tables and supplementary files (Rummagene). Names were converted to human gene symbols, whatever the organism studied; row order is not kept.

Column: jci-136-193636-s045.xlsx-MAGeCK_sgCTRL_D10_vs_D0-id; jci-136-193636-s045.xlsx-MAGeCK_sgFBXO11_D10_vs_D0-id; jci-136-193636-s045.xlsx-Normalized_read_counts-Gene; jci-136-193636-s045.xlsx-Fold-change_T10_vs_T0-Gene; jci-136-193636-s045.xlsx-gRNA_library-gene_ID
Genes (96): RABGEF1, SNRPE, DDAH2, ELAVL1, RNF114, TOM1, MYO1G, RACK1, RPLP0, PSMA6, HNRNPH1, EPRS1, HNRNPC, MAP2K1, ARL8B, PSMD8, NOP56, SYNCRIP, HNRNPH2, RDH11, FBL, CELF1, RASSF2, LMNB1, PRKDC, MCM7, ATP5F1B, ARRB2, VAMP8, SMARCA2, APOL6, STK10, RCC2, EZH2, EEF1A1, HNRNPA0, ATP2A3, NPM1, EIF4A1, PSMC3, ARHGAP9, BCL6, RFC2, GFUS, SNX3, POLD1, RPL11, PSMA5, TRIM28, EIF5A2, NDUFA8, MATR3, BAHD1, ZC3HAV1, G3BP1, RALY, TMEM106B, HSPH1, NUMA1, GARS1, PSMD4, FKBP5, PPP1CA, PCM1, ELOC, KARS1, HNRNPA1, TARDBP, DCAKD, HNRNPF, PTGES3, PPIA, UBASH3B, HNRNPA2B1, RPL10, HNRNPM, HNRNPU, ARHGAP15, CSK, ITM2B, GNL3, GART, RAB11FIP5, PGAM5, DUSP6, TOLLIP, YARS1, RPS20, PCBP2, RTRAF, PSMD9, CTPS1, RBM14, DDX39A, NONO, RPS4X

Column: jci-136-193636-s045.xlsx-Venn_Analysis_Unique_Hits-elements
Genes (40): DUSP6, NPM1, PPIA, KARS1, EIF5A2, MAP2K1, CTPS1, HNRNPU, YARS1, NDUFA8, RPL10, PSMC3, ARHGAP9, EZH2, TMEM106B, TRIM28, NOP56, BAHD1, MCM7, RPS20, RACK1, ATP2A3, PSMA6, PSMA5, GARS1, FBL, RABGEF1, HNRNPC, EIF4A1, UBASH3B, SNX3, EEF1A1, RPL11, EPRS1, RALY, SYNCRIP, ATP5F1B, GNL3, POLD1, NONO

Column: jci-136-193636-s046.xlsx-Log2FC_0_5-Genes
Genes (985): IRF2BP1, ORMDL1, INPPL1, PKM, SMIM20, ZNF787, PLBD2, PTGR2, MYO1F, ISOC1, EHBP1L1, CENPB, DCTN6, TXNRD1, JUNB, CCDC90B, ETFRF1, HMOX1, RNASE2, F5, GNA13, MEAF6, TBC1D2B, PLBD1, MYO5A, TRIM27, TMEM126B, TBCE, CCDC71L, GNS, ALG5, HTATIP2, GGH, MFN1, AZU1, ACOT11, STK3, BRCC3, TMUB1, SERPINB10, DOCK7, RAB29, HM13, TMT1B, NSD3, TMX4, DNAJC5, DHODH, AK1, PCBD2, PGM2L1, CEBPA, TLR2, LTC4S, KRT17, PRPF39, SURF1, NT5C, PARP4, VPS13C, ANTXR2, BCAM, GNE, SSH3, AUH, DIAPH2, ACOX3, RAB11FIP1, TIMMDC1, IRF3, USP36, UMAD1, YPEL5, NMNAT3, RBM33, PIGT, NOA1, PDXK, SLC25A19, MAEA, GIMAP4, KIT, WDR59, NT5DC2, SIGLEC5, ZBED1, ITGB1, RP2, METTL9, DGUOK, EHHADH, TRAPPC11, WDR26, NT5DC3, WDR91, SLC25A30, GABPB1, PURA, FLYWCH2, NSMCE3, CLEC12A, NAPRT, DNAJC13, SPTB, PDF, CDIPT, GPD1L, ATP6V1C1, SPCS1, FUT8, ANAPC4, GID4, FBP1, BTD, ANO10, CBL, SLMAP, RPE, MAN2B2, ANK1, OAS2, ARB2A, ITPR1, NIPSNAP3B, ATP11B, MTIF3, APIP, NDUFAF4, ACP3, UXS1, AGPAT2, DNAJB11, ANO6, RAB22A, NIBAN1, SCP2, MPO, SLC27A1, MLLT1, GDI1, OXR1, ADA2, NME3, LAMP2, ITGAX, MX2, CA2, TXLNG, CCDC39, OSBPL8, CALR, POFUT2, ATG9A, ATAD2, IFIT3, KRT1, ERC1, FN1, DOCK5, LCMT1, PIK3C3, NCLN, PTPRJ, EMC3, MYCBP2, ZMPSTE24, TOR1A, DNAJC3, SDHAF4, LNPK, MOSPD2, NADK, ARHGAP26, RAP2B, CS, MGST2, MCM3AP, ROCK1, GMEB2, MAN2B1, IMPACT, ATPAF1, LRRC8D, GNB4, NDUFC1, RNF31, COMMD10, SEL1L, ARL8A, ITGB2, CRYL1, VPS8, LACTB2, ASCC3, KCNAB2, UNG, POFUT1, CEPT1, DIS3L2, GDAP2, ZNF574, PIGN, PLXNB2, FGG, L3MBTL3, SORL1, SARDH, MFN2, TXNRD2, MCEE, UBE3C, RINT1, MAN1B1, MED6, CPQ, SULT1A2, TYROBP, ALG9, COX15, COG4, HCK, TAPBPL, ATP6V1H, RABGAP1, SYNRG, ANKMY2, SPNS1, CLIP1, REXO2, MED22, ME2, SPG7, LRRC20, IGSF1, ARSB, TAP1, KRIT1, PYGM, SUMF1, RPS6KA5, P4HB, BAZ2A, ARHGAP27, DERPC, ABR, NAAA, RTN4IP1, SLC25A46, USP11, DENND3, RPUSD3, JUP, MAPK9, OAT, ABCD1, SIAE, ABRAXAS2, CRTAP, COQ9, LSP1, STT3B, ITPRIP, RABGGTB, CNTRL, UVRAG, ATL1, SRBD1, TMEM177, CYP20A1, PRTFDC1, GALC, NFYC, CDC50A, ELP2, UQCC3, ERLIN2, SDE2, LPCAT1, GNPAT, SYNE2, PUM2, MRPL17, MTMR1, TATDN1, ATP2B4, CSTA, ERLEC1, SNX18, GNPDA1, DNAJC16, QNG1, ZC3H18, ARIH2, TM9SF1, FHIT, SUCLG2, GIT2, UHRF1, ABRAXAS1, SURF4, IBA57, RABGGTA, FCN1, CIAO2A, KRT8, HAGH, STEAP3, XRCC4, IFIT5, STX11, FGD3, FN3K, APOD, YJU2, SEC11C, UAP1, SYNGR1, RUSF1, HSPA2, RMC1, VPS28, ALG8, AGA, TRUB1, ESYT2, TOR4A, DHRS7, ACADSB, POLR3C, PXN, STX7, PCYOX1, TOR1AIP1, SIRPA, MANF, CASP1, GNAQ, POLG2, ALB, CD58, DAGLB, UGGT1, CGAS, POLE, FOXRED1, PDXP, ATP6V1B2, MAN1A1, NUP205, BCL2, CYBRD1, CST3, RANBP10, PIK3CG, USP4, CHCHD6, PDK1, ELANE, CP, GUSB, VTI1B, BET1L, CALD1, CLPTM1L, SFXN4, LGALS3BP, PLCB2, PDIA4, GTPBP6, PACS1, SLC30A5, BET1, TMEM43, VWA8, GMEB1, LRMDA, HINT3, KRT5, DFFB, GATM, GBP4, PAM16, RFX1, BAK1, LGALS3, SLC2A1, GEMIN6, KRT2, ACAD10, PLOD1, PIK3AP1, ATL3, SPR, AFG2A, WASHC3, SEPTIN1, CCDC134, RAPGEF6, RAB2B, CTSG, ALDH3B1, BPGM, OTULINL, DOCK10, MAFG, AGPAT3, ATP8A1, MNDA, EEA1, ITPR3, ASAP1, HSDL1, FASTKD4, PALM, PDIA3, REL, BST1, APAF1, ANXA11, MRPS5, PPM1A, HPSE, GNAS, AGPAT1, CRLF3, CMBL, EARS2, VPS35L, RPS6KA4, KRT9, CYCS, DSP, STT3A, OXSM, KCTD12, FDXR, PSMB9, RAB27B, BASP1, FRY, NOMO1, ELMOD2, SIKE1, SLC39A11, GOLGA3, GRAP, SRGN, COG7, TRAPPC9, PPP1R21, SHFL, NCOA7, DNAAF10, RPIA, ADPGK, CTSC, DCUN1D5, DMAC1, RFX5, S100A10, IPO11, LPGAT1, FAM241A, HPCAL1, CARS2, FGA, SOS1, HSPA5, SPECC1, CRYBG1, NUMB, GUCY1A1, FYB1, MGAM, IRAK3, COX7C, COLGALT1, TOM1, ENGASE, POR, SHPK, KIFC1, ERO1A, SQOR, NFRKB, GPX1, PLCG2, BPNT2, SLC25A24, ADGRE5, MCU, EIF2AK4, NEK7, PPIF, ENPP4, CNN3, ACTN1, PIP4K2A, NEMP1, METTL15, ACBD5, ATL2, SCPEP1, GOLGA5, RAB5B, PSME4, MED12, LTF, NCEH1, FGR, WASHC4, NDRG1, MLEC, CCDC88A, RIGI, NAXD, POGLUT3, PIP4K2B, ATP6V0D1, PTPN2, GPD2, PPM1H, OXNAD1, CPT2, CTSH, DHX33, METTL16, ABHD11, HYI, MACROH2A2, GATB, ARL2BP, CD63, HVCN1, NAPG, TMED7, GMPR2, SATB1, NUDT19, MYOD1, HELLS, CASP7, DHTKD1, SLC25A20, ARL6IP5, ATG5, ACTN2, ATP5MJ, EVI2B, DOCK1, LAIR1, RAB32, FAM20B, PDLIM7, NIN, EML3, PARP14, LY75, GSR, CDS2, FTL, GSTK1, SPG21, LHPP, HBG2, GPX7, GMIP, TANGO2, GRPEL1, PEX11B, CHMP2B, CYBB, TPP1, CARNMT1, RPL35A, LMAN2L, NIT1, PRORP, NARS2, CTSB, HBA1, BTN3A3, S100A8, TMEM205, SHTN1, PTDSS1, MARK2, DCK, ZCCHC3, CENPH, GSTM2, AGO1, PHYKPL, KRT14, KRT10, PPP6C, PRKCB, IDH3G, PTPRE, ISCA1, GANAB, WRAP53, TCIRG1, ASAH1, ZZEF1, CD48, ITGAM, NDUFAF3, PDIA5, GRK6, MORC2, NR3C1, TBC1D22A, CTSD, ALG1, TFB2M, STX6, GNPDA2, BID, MYL3, EMC8, GSTM1, MTRES1, MED16, BORCS7, HMGCL, RAP1GAP2, HEXB, HSH2D, SRC, HAUS4, NUCB1, TGFBRAP1, PLD1, ANKLE2, MRPS2, PTGR3, LAGE3, ABCB8, AP3S1, MIEN1, STOM, GSN, GALNT3, ARPP19, NFIX, TK2, S100A9, P2RY8, PDP1, SLC25A40, COQ5, IMPA2, ERP29, USP9X, ASPSCR1, PPIP5K2, TMF1, PIGS, ALG11, LRP1, TCEAL4, IDUA, ASB6, ECHDC1, NDUFB11, CPD, PI4K2A, ELP5, MAN2A1, PRTN3, CD36, TRMT2A, SKAP2, MT-ND2, KDM5A, NUP188, SNTB1, RAB31, IFT56, NDRG2, DAPP1, HELZ, EMC4, GNG2, NAGA, NFIC, GOLM2, SEC24B, CLTB, WDR44, CEBPB, FKBP2, SERPINA1, EPHX1, MCUR1, DHRS7B, CYBA, MCMDC2, ERP44, CKAP4, PHKG2, APOA1, AGPS, CLPP, DDO, RFT1, ATP13A1, GUCY1B1, HMCES, ARHGEF18, AMPD3, NRM, TOP2A, QDPR, DPY19L1, TMED3, ATP6V1F, SLC75A1, TMEM11, TRIM21, SLC2A3, GPAT3, MTMR3, ATP8B4, MANBA, CD47, CBFB, BAG4, EMC7, HLA-C, CTSS, ITGA2B, NME6, CRYZL1, PRAM1, SUCLG1, TMED4, CNPY3, FAR1, TBC1D9B, PRKAA1, NDUFAB1, HAX1, EFR3A, RRAGC, GCA, PDK2, STIL, ARHGAP4, MARCKS, SLC30A7, CENPQ, PLOD3, MACROH2A1, ACOX1, C4A, SDF2L1, CTBS, GNB2, CHD8, ERGIC3, UQCRH, MTX2, PIK3CD, THUMPD3, TMCO1, DDAH1, MAP2K3, ALDH4A1, ERLIN1, WDR12, PREX1, STX12, D2HGDH, PCIF1, PSMG2, TMED9, MTPAP, WDR24, FAM107B, AFP, AMMECR1, PHKA2, GBP1, MTCH2, DAD1, PAXX, MRPL50, ARL8B, AURKAIP1, PITHD1, EOGT, TNFAIP8, MICU2, CPNE3, FHL3, ARSA, BANP, PARP10, NADSYN1, NLE1, BLOC1S1, PNKD, ATP6AP1, VPS33B, AGO3, LCLAT1, ESS2, ATP6V1A, TNIP1, COQ7, TOP3A, TBC1D24, BIN2, TIMM17B, CARD9, HSD17B11, H6PD, PLXNC1, LACTB, GSTM3, B2M, SLC17A5, FCER1G, PRKCD, TIMM21, TRIP4, PSAP, RUNX2, ABCB10, SNAPIN, SCYL1, TEFM, LMF2, ANXA3, RAB44, ANKRD44, SACM1L, PTK2B, CA1, PPBP, PLD4, TRIP6, RIPK2, SPTA1, LMAN2, OS9, FNDC3A, TGOLN2, HBB, CIZ1, FIBP, GALM, SDCBP, RAP1B, SBF1, CENPI, HDDC2, APOC3, WDFY1, TAF9B, NGLY1, ABHD12, KBTBD11, SLC25A22, VPS26C, UQCR10, MESD, AAK1, A2M, VWF, LPCAT4, FCHO1, HECTD3, ADA, CYBC1, ITGA6, CRELD2, LPCAT3, FGB, SEC62, SLC38A10, C3, ATP6V0A1, FECH, ENDOD1, TMC8, GDAP1, WDR81, SLC25A11, EMC1, TMEM245, NAGLU, RASGRP2, B3GAT3, GALT, TOLLIP, ALOX5AP, PTGR1, BLTP2, NDC1, DYSF, FAM50A, DNTTIP1, IFRD2, EDEM3, MLYCD, NPC2, MORC3, FTH1, LETMD1, GRAMD4, LRPAP1, GNAI2, UTRN, UCHL1, CYRIA, STK11IP, PRKCSH, WDFY4, CYP2S1, PHKB, F13A1, TPM4, CHID1, RCC1L, COG6, NFATC1, LYZ, DDX60, ZNF629, RHOT1, MGST3, GNB3, MEF2D, CTSZ, FUNDC2, RTN3, TAP2, CAMKK2, APOBEC3G, VPS13A, IL18, CD33, TMEM14C, SLFN11, PADI4, FRYL, MGST1, DIP2B, PEX3, CEP135, UROS, GIMAP1, ABCD3, KLC4, NPEPL1, SLC30A9, PHF20L1, DNAJB12, HLA-DMB, ARHGEF7, IKBIP, KHDRBS3, PRSS3, EXOC1, SPI1, CES1, HSP90B1, DCD, APMAP, CISD2, VKORC1L1, ALG2, STK38L, NCF2, ZNF185, PDK3, RAB21, CD84, OMA1, GCLC, WBP2, ICAM1

Column: jci-136-193636-s046.xlsx-Log2FC_-0_5-Genes
Genes (230): HNRNPAB, RALYL, HNRNPA0, NAP1L4, RPS11, SCAMP3, CAPZA2, FIP1L1, RAC2, RPL7, ELF1, RPL38, GSPT2, CIRBP, POLDIP3, SYPL1, SRP9, MAP4, XRCC5, RPS20, RPL23A, RBM17, TOMM20, RPL17, RANBP1, NDUFB5, PGRMC1, EIPR1, EEF1B2, ADGRE2, HSPB1, STMN1, PSMD4, RPL23, ARL3, ESYT1, PDAP1, TRA2B, PSMC6, JPT2, RPL28, VIM, BACC1, IKZF1, NCBP2, TUBA4A, ATIC, RPL27, PRXL2A, TUBB4B, RPS19, S100A4, SEC61G, RRS1, RPL18A, HNRNPH1, ANXA5, DCAKD, RPL19, HNRNPA1, HNRNPA2B1, RPL29, RPS8, HMGA1, SNW1, PKM, RBM14, RPS16, EIF4H, LSM6, SEPTIN6, SEPTIN2, TUBB6, SERPINB1, PBXIP1, RPS28, TAF15, ALDH1A1, ZNF22, RPS18, RPS12, CDV3, GAPDH, RPS27L, RPL35, PSMB3, UBAP2L, PIN1, SRSF11, ECI2, NCBP1, LDHA, IMP3, IFITM3, TUBB4A, RBBP4, SNRPB, CYB5B, PLIN3, NAP1L1, RPL32, RANGAP1, HNRNPA3, COA6, SUMO2, NIPSNAP1, TIMM13, MCFD2, SRP14, CDK6, PRKACA, UFM1, RPLP0, GAMT, MSL1, NONO, RPL18, RPL3, RPL14, RPS7, RPL11, LDHAL6B, MSI2, COXFA4, RPS9, TP53BP1, SRRM2, GET3, LAPTM5, EEF1A1, TUBB, HNRNPU, H2AC18, RPL22, DDT, RPL12, FASN, CHTOP, ATP5F1C, TUBB3, ACSM3, PDCD5, RPL36, YBX1, LSM3, H1-10, TUBA4B, MAVS, SAMD1, CBX5, TMPO, RPSA, TPD52L2, VAMP3, PABPN1, RPL26L1, NAT10, EEF1D, RPS24, HLA-A, SRSF6, RPL24, RPS14, FHL1, SELENOH, SERPINB9, NPM1, LAT2, TRIM28, CAPRIN1, RPL31, RPS6, COX5A, DDX39A, PPT1, PSMA5, PAFAH1B3, CFL1, SH3BGRL3, FUS, IPO7, ALDH1B1, CAPG, SRSF9, RPL27A, SARNP, DBNL, RPS2, CTNNBL1, NPR3, RPL10, PRDX1, RPL13, AHNAK, RALB, PGLS, SNRPE, SSR3, SRSF4, PSIP1, RPS10, MBOAT7, BTF3, PCBP1, RPS25, MYO1G, FARSB, MACROH2A1, SYNCRIP, RPS26, HNRNPM, RBMX, TPD52, SRSF5, TAGLN2, DUT, RPS13, HLA-G, SERPINB6, NUCLEOLIN, RPL21, RPL37A, RPLP1, YBX3, TUBA1A, CCDC124, PHGDH, NACA, HNRNPDL, CD74

Column: jci-136-193636-s049.xlsx-4D_4E-Cluster_2
Genes (65): RPS10, HLA-A, HNRNPA0, TRA2B, CAPZA2, HNRNPU, HMGA1, RPS25, RPS2, NPM1, CFL1, TP53BP1, SERPINB9, RPS7, RPS26, RPL23A, TUBB4A, UFM1, RPL29, RPL13, RBMX, TUBA4B, RPL27, SRSF4, RPS12, RPS16, TAF15, RPS28, PHGDH, RPS9, SELENOH, RPL24, RPL10, POLDIP3, RPS18, RPS27L, SRSF9, RPS8, RANBP1, HNRNPH1, NCBP2, LSM3, TAGLN2, RAC2, DDT, NCBP1, RBBP4, TIMM13, RPS24, FUS, PSMD4, RPL28, RPL35, RPL27A, RPL11, TMPO, SNRPE, SERPINB1, PIN1, FHL1, YBX1, CIRBP, RPS19, RPL19, PSMB3

Column: jci-136-193636-s049.xlsx-4D_4E-Cluster_8
Genes (255): ALG1, PEX3, AGPAT3, IDUA, HBB, CYBB, POLE, ESYT2, MAP2K3, ATP8A1, ATP6AP1, CNPY3, CTSG, LMAN2L, HSDL1, MTX2, GGH, HTATIP2, CAMKK2, IKBIP, TMEM245, LRMDA, GNB2, ANKRD44, HVCN1, CTSS, ITGAX, ABHD12, S100A9, MAFG, PEX11B, PRKCB, BANP, ACOX3, LYZ, NRM, RPIA, HMOX1, DDAH1, TMEM205, SDE2, CA2, COX15, STEAP3, PTPRJ, FCN1, CA1, MLEC, CLEC12A, CTBS, ALG5, DHRS7B, ERLIN1, AGPAT2, GRPEL1, SCPEP1, PI4K2A, SRGN, NPC2, NME6, DHODH, CD48, GALC, MGST1, COQ9, LPGAT1, PDK3, GALM, NDUFC1, HINT3, PLOD1, SIRPA, MX2, SPR, TRIM27, ECHDC1, SCP2, PLXNB2, ANKLE2, TIMM17B, SIGLEC5, DFFB, FBP1, NDUFB11, ITPRIP, ARL8B, ABCD1, SLC2A1, POFUT2, SEL1L, RTN3, GPAT3, SPNS1, DHRS7, CTSZ, HAGH, PLD4, CSTA, APMAP, HBA1, SORL1, DENND3, POLG2, EMC8, NDRG1, TIMM21, PDK1, HSD17B11, IRAK3, SURF1, PPIF, FNDC3A, RHOT1, TAPBPL, DDO, SYNGR1, SPCS1, NT5DC3, ADA2, CD58, GCA, AZU1, ZBED1, ERGIC3, ARHGEF18, CD63, A2M, CEBPB, CLTB, SLC30A5, VPS26C, SDCBP, FTH1, MAN2B2, PARP4, SLC25A11, OAT, CYP20A1, D2HGDH, UBE3C, EPHX1, PLD1, TK2, GUSB, LTF, WDFY1, GPD1L, KDM5A, PTGR2, JUNB, MNDA, ALDH3B1, MOSPD2, CKAP4, TCIRG1, CDC50A, ATL3, AFP, NFIX, SUMF1, MAN2B1, RAB11FIP1, FHL3, PRKCD, TM9SF1, SEC11C, CTSH, TMED7, H6PD, RP2, CST3, ATP11B, ARSA, MCU, ANK1, TLR2, SDF2L1, EDEM3, CD33, DAPP1, SKAP2, RFT1, BST1, ALG11, GATM, DCK, ENPP4, APOD, CYBRD1, CYBA, SLC39A11, CBL, EHHADH, TANGO2, ALOX5AP, PLOD3, DAGLB, ATP8B4, GNB3, ATP6V0A1, ITGAM, LPCAT1, LGALS3BP, CYP2S1, DAD1, CD47, NCEH1, SPECC1, ATP6V0D1, PGM2L1, SARDH, FGR, ELANE, GNPDA1, FTL, BCL2, TMC8, P4HB, CES1, NCF2, RASGRP2, TOR1A, HLA-DMB, ALG8, MTCH2, HSH2D, SLC38A10, ADGRE5, PLBD1, CEBPA, SQOR, MPO, UQCR10, PRTN3, MT-ND2, DPY19L1, COQ7, GRAMD4, TGOLN2, OTULINL, TRAPPC11, CRELD2, AMPD3, LRRC8D, CCDC134, GPD2, ITGB2, SLC25A40, METTL9, ANXA3, POR, TMCO1, SIAE, NDUFAF3, SLC17A5

Column: jci-136-193636-s049.xlsx-4G-display_name
Genes (43): RPL36, SRSF7, RBM14, SNRNP200, RPL22, RPL34, HNRNPU, PCBP1, RIOX1, HNRNPC, PRPF6, VIM, RAN, CDC5L, PRPF8, DCD, MATR3, RPL36A, SLC25A4, MYH9, RPL3, POLDIP3, SLC25A3, FUS, TUBA1A, NOC3L, RPS3A, HNRNPM, RPL7A, RCC2, SNRPD1, RPL14, RPS18, RPL26, HP1BP3, RPL17, ELAVL1, EBNA1BP2, NPM1, RPS26, RPN1, SLC25A5, RPL5
